Source: Rummagene, which extracts columns of genes from supplementary tables. Genes are given as human symbols even where the study used another organism, and not in the table's order.

Genes (10): CACNA1C CALM1 CALM2 CALM3 KCNE1 KCNH2 KCNJ2 KCNQ1 SCN5A TRDN
Column: 41431_2021_Article_904.nxml--Gene
Caption: Variants affecting function in the genes AKAP9, ANK2, CAV**3**  Classification of genetic evidence for genes reported to be associated with LQTS based on the work of a multicentered, international clinical domain channelopathy working group [1, 4]CACNA1CCALM1CALM2CALM3KCNE1KCNH2KCNJ2KCNQ1SCN5ATRDN

Paper: PMC8633377
